Paper: PMC12249614
Gene lists read by software from the paper's tables and supplementary files (Rummagene). Names were converted to human gene symbols, whatever the organism studied; row order is not kept.

Column: ijms-26-06459.nxml-Table_1-Gene_Name
Genes (28): SPTBN4, IFNE, TUBB4B, LMTK1, TFG, IQSEC1, TEX15, PDZD2, MPDZ, H2AZ1, DLGAP4, TUBB6, FBXO30, RBM3, PRSS2, TADA3, SPDYE2B, EWSR1, CPVL, DDX39B, TICRR, PAIP2, CALML3, MCM3, HNRNPU, ZMYND15, UGP2, HSP90AB1

Column: ijms-26-06459.nxml-Table_2-Gene
Genes (11): MPDZ, TFG, IQSEC1, TUBB6, SPTBN4, TUBB4B, TEX15, UGP2, EWSR1, ZMYND15, HNRNPU

Column: ijms-26-06459.nxml-Table_3-Gene
Genes (6): MCM3, IQSEC1, LMTK1, DLGAP4, TFG, UGP2
